Paper: PMC11180157
Gene lists read by software from the paper's tables and supplementary files (Rummagene). Names were converted to human gene symbols, whatever the organism studied; row order is not kept.

Column: 253_2024_Article_13226.nxml-Table_1-Strain_code_1
Genes (12): RPS15, RPS16, RPS17, RPS18, RPS19, RPS20, RPS21, RPS23, RPS24, RPS25, RPS26, RPS27
